Paper: PMC8720003
Source: Rummagene, which extracts columns of genes from supplementary tables. Genes are given as human symbols even where the study used another organism, and not in the table's order.

Column: BMRI2021-5418142.nxml--Core_target
Caption: to conduct molecular docking with Acori graminei rhizoma. The docking score is shown in **Table 3**  Results of molecular docking of key targets and their corresponding compoundsAPPβ-Asarone2′-O-MethylisoliquiritigeninCASP3MAPK1MAPTVEGFAACHEGSK3BESR1DRD2
Genes (9): ACHE APP CASP3 DRD2 ESR1 GSK3B MAPK1 MAPT VEGFA
